Paper: PMC6491694
Gene lists read by software from the paper's tables and supplementary files (Rummagene). Names were converted to human gene symbols, whatever the organism studied; row order is not kept.

Column: fendo-10-00256.nxml--Unnamed_0
Caption: CYBB; NCF-1,-2, and -4 were not significant between groups, meals or single time points (**Table 1**)  Fold changes in MNC gene expression in lean and obese subjects 2 and 6 h after consuming 3 isocaloric liquid mixed mealsCYBBCYBANCF1NCF2NCF4SOD1SOD2GPx3TXNTXNRD1Nrf2
Genes (9): CYBA, CYBB, NCF1, NCF2, NCF4, SOD1, SOD2, TXN, TXNRD1
